Paper: PMC11607061
Gene lists read by software from the paper's tables and supplementary files (Rummagene). Names were converted to human gene symbols, whatever the organism studied; row order is not kept.

Column: 10585_2024_10305_MOESM1_ESM.docx-0-List_of_common_genes_from_ribosome_biogenesis_signature_that_affects_MM
Genes (217): YTHDF2, RPS15, NVL, MRPS11, RPS24, RRP7A, RIOK2, UTP18, CUL4A, ERI2, NOL9, NPM3, GLUL, GNL2, NHP2, NMD3, DCAF13, GNL3L, DDX27, TSR1, IMP3, RIOK3, GPATCH4, NOC4L, MTERF3, NOP16, PTEN, RSL1D1, RPL3L, RPS21, NPM1, RPL26L1, TRMT112, PES1, RPUSD2, MRPS2, ESF1, UTP25, ISG20, FASTKD2, URB2, SIRT7, FTSJ3, DDX56, WDR3, RPS7, EXOSC9, ERI3, MYBBP1A, EXOSC7, KAT2B, EXOSC5, DDX54, PRKDC, PA2G4, EXOSC2, MRPL22, WDR18, NOLC1, WDR55, PWP1, FCF1, REXO4, SHQ1, RPP30, BMS1, METTL18, METTL17, RPL11, C1D, MDN1, BUD23, RPL38, UTP6, GEMIN4, GTPBP4, POP7, NGDN, EIF6, RRP9, WDR43, DDX10, NOP10, DDX51, LAS1L, UTP14A, RRP12, MTERF4, BYSL, SDAD1, MPHOSPH6, ABCE1, TBL3, ZNHIT6, RPS8, RPL3, DDX21, NOL8, LSG1, PDCD11, RPP40, NOL6, HEATR3, GTF2H5, ERAL1, RPF1, NUP88, RBFA, RPS27L, UTP11, NAT10, RNASEL, LSM6, EXOSC10, WDR12, DIS3, KIF20B, RPS27, EXOSC1, XPO1, RPS5, RPP38, NOL10, NSUN3, UTP20, MRM3, DIMT1, USP36, DROSHA, SUV39H1, RPL7, RPL10L, NIP7, WDR74, NOP14, TSR2, ISG20L2, TSC1, HEATR1, DDX28, RPL35A, URB1, TRMT61B, PIH1D1, SNU13, RRP1B, DDX3X, RCL1, METTL5, KRR1, ZCCHC4, XRCC5, NOC2L, ABT1, MAK16, RIOX2, ERCC2, RPL23A, RRP15, NOP2, RPS16, TFB2M, BRIX1, DDX49, POP5, RPL14, RPL27, RPL35, DDX18, DHX29, RPLP0, GTF3A, PAK1IP1, RPL24, GAR1, NOL11, CUL4B, NLE1, EMG1, TSR3, RAN, WBP11, MTREX, EXOSC8, RPS19, CHD7, POP4, KRI1, NSA2, SART1, UTP3, IMP4, RRP8, RPL10A, EXOSC4, RPP25, RRP1, RPS6, MRTO4, MRPS7, TFB1M, MRPL20, EIF4A3, DDX31, RRS1, C1QBP, NSUN5, RPS14, EFL1, METTL25B, PIN4, RPS28, DDX17, DHX30, RSL24D1, MRM2, NGRN
